Source: Rummagene, which extracts columns of genes from supplementary tables. Genes are given as human symbols even where the study used another organism, and not in the table's order.

Genes (5): ALK, EGFR, KRAS, RET, ROS1
Column: main.nxml--Molecular_subset_of_NSCLC
Caption: of resistance to third-generation EGFR TKIs, with or without loss of the T790M mutation (**Table 1**)  Summary of key clinical studies identifying MET amplification as a mechanism of resistance in oncogene-driven NSCLCEGFRALKPlasma (n = 106)RETROS1KRAS

Paper: PMC8637467
